Paper: PMC12222695
Gene lists read by software from the paper's tables and supplementary files (Rummagene). Names were converted to human gene symbols, whatever the organism studied; row order is not kept.

Column: 41598_2025_5117_MOESM7_ESM.xlsx-Supplementary_Table_1-Supplementary_Table_1_Phenotype_specific_genesets_for_Duke_and_DDD_datasets_organized_by_gene_with_count_of_subjects_per_phenotype
Genes (58): RET ZEB2 P3H1 FGFR2 PACS1 ACTG2 FLG MCCC1 HSPG2 RBM8A MYH7 MYRF FBN1 TP63 BBS1 PDCD10 BRAF ABCC6 IVD ACADM ANKS6 SOS2 NF1 STAG2 SCN2A MYO15A COL2A1 CEP290 SERPINF1 NPHP1 POMT2 PTPN11 TSC2 CFTR NUBPL GNAS CHD7 GALNT3 TSC1 PPP2R1A HBB ALPK3 FOXP3 NRXN1 FGFR3 FOXP1 PAX3 COL1A1 UGT1A1 BCKDHB PROC MMUT TUBB2B GJB2 L1CAM ZIC2 PEX1 NR3C2

Column: 41598_2025_5117_MOESM7_ESM.xlsx-Supplementary_Table_1-Unnamed_12
Genes (861): KCNC1 TFAP2B SCARF2 HCN1 ABCC9 KLHL40 ATRX KCNQ3 CRYAA CENPF EHMT1 DDX3X GNAS PACS2 THRA ALDH18A1 PTEN MAOA COL1A1 AUTS2 PIGN CTSK PHOX2B NACC1 SLC6A5 GABRG2 ST3GAL5 CLN3 KCNB1 KMT2A FLG FANCC MC4R H1-4 NF1 COL11A2 IFT140 CCDC8 AFF3 RSPH1 CPLANE1 ITPR1 POMGNT1 FREM2 PDGFRB MTO1 SHANK1 BRAF PHGDH AFF2 IDUA GTPBP2 GCDH NONO OPHN1 SRCAP FOXC1 MAP3K7 SETD5 BRAT1 AKT3 SHH L1CAM CLDN14 ARHGEF9 DYRK1A MTM1 GJA8 AFG2A SLX4 CC2D2A MYO7A GFM1 FOXG1 CACNA1C LMBRD1 CTNND1 COL6A1 ALMS1 TJP2 TMEM67 YY1 TET3 PCDH19 ADCY5 CLCN4 PSAT1 ZEB2 SMARCA5 NOTCH2 NDUFB11 MYT1L EIF3F TUSC3 PQBP1 MAN1B1 EXOSC3 CYP2U1 LAMA1 SATB1 IVD CHD8 ARID2 RAI1 IFITM5 SYN1 NPHS1 MAEA SBDS GRID2 DNM1 GORAB CDH23 GAMT EOGT ABCC6 BPTF RECQL4 TMX2 SOX2 XRCC4 USB1 KCNH1 PLCB1 MAST1 CRX RPS6KA3 ATP1A1 TYR KDM6A NIPBL ATP1A3 TTC5 YWHAG COL2A1 GATA4 BBS12 NKX6-2 XYLT1 PIGO RPGRIP1L ECHS1 DMD OGT RALA DNAJC21 OCLN CLN8 ASPM TLK2 FRMPD4 SCO2 COL4A2 PAPSS2 KIAA0586 KPTN SACS OBSL1 TSHR CLCN5 COL6A3 SF3B4 SETBP1 FBP1 PPM1D DARS1 CC2D1A TUBB2B GRIA3 CEP290 DNAH5 PLP1 FLNB DLL4 TAF1 DSPP PRMT7 MSL2 GK BRPF1 POLR1A CTCF COL9A3 FAM20C ELN COL9A2 MAGEL2 RRAS2 BBS7 FBN2 FRAS1 FAM111A ZBTB18 LINS1 HIVEP2 GLMN SPRED1 MTRR OCRL SPTAN1 CYP1B1 GATAD2B CFAP410 KIF5C PTCH1 COL4A1 KIF1A GRIN2B FGF12 TCF12 WFS1 STXBP1 CHAMP1 POLR1C PGAP3 GATM FH SYP PIEZO2 PORCN KCNA2 COASY ALG13 PYCR2 NLGN3 SON DPF2 NEK8 GDF5 KCNQ1 ARX ASXL2 SLC9A6 DACT1 STAG1 ACAN SCN11A ADNP IRF2BPL SYNE1 ARCN1 TYRP1 DDHD2 U2AF2 LRP2 RORA MBD5 GAN GPC3 SDCCAG8 GRIN1 PIK3CA TCF4 KDM5B SOX6 FOXP2 NRROS ACTL6B PHACTR1 OTOGL SRD5A3 COMP ZMYND11 SMC3 ZMIZ1 CACNA1D MEIS2 AIPL1 PAK1 SMARCA2 SOX4 CDT1 PUF60 ZC4H2 HRAS GRIN2D HYDIN ANKRD26 SLC25A26 FN1 NFIA NR2F1 NKAP UBE2A TMEM63A ZMYM2 QARS1 SMS TRPM3 HCCS NR2F2 MEF2C CTDP1 DYNC1H1 EPCAM RAB11A RPL11 KCND3 TINF2 ALDH1A3 WDR11 PAX2 HACE1 GNAO1 TUBG1 MMP21 NOTCH1 TRAPPC9 TCF20 UNC80 PHIP NRAS QRICH1 CACNA1G STAG2 KMT2B P4HB DHDDS GNB2 COL3A1 MECP2 EDAR GPSM2 FGFR2 CYFIP2 TMCO1 PDHA1 PLA2G6 CUX2 CNPY3 MYCN TBR1 NEXMIF SLC25A1 SIN3A CASK KCNT1 PDE4D RPE65 INF2 AIMP1 KCTD1 STS EFTUD2 COL4A3 CHD7 EBP DCX CIC FREM1 NAGA FAT4 KCTD7 ECEL1 ZDHHC9 SOX11 IQSEC2 BBS2 PTPN11 GATA3 CTBP1 COL11A1 MRPS22 KMT2E FIG4 MAP2K2 STX1B ADGRG1 NFIB CHD2 KCNQ2 HNRNPU WDR45 CRB1 SLC35A2 ANKRD11 ARID1B TUBB PHF6 WDR37 KLHL15 FANCD2 ATP6V1A FGFR3 DNAAF6 TTI2 GALC ZNF462 CNOT3 RAF1 BBS10 SLC22A5 WAC DNM1L CHST3 TUBB3 NYX MCPH1 FYCO1 GJB2 NRXN2 NTRK2 UBA5 PGM1 PAH MED12 RMND1 MSX1 SIX3 POGZ UBE3B EMC1 TANGO2 SMPD4 SKI NANS RERE ADSL UBE3A KIF2A SZT2 SLC13A5 ATN1 OPA1 NSUN2 WDR62 SMARCD1 MED13 HDAC8 CDK13 SLC52A2 PACS1 USP9X INPPL1 ACO2 NFIX FARS2 RARB SLC17A5 SCN3A SLC16A2 TBX3 RELN FLNA TSC2 BCL11A FOXL2 IFIH1 CTNNB1 CSNK2A1 NGLY1 CHM CUL7 IFT80 BRD4 GPR179 FBN1 TELO2 VLDLR B4GALT7 BRIP1 DHX30 SCN8A PCGF2 TUBB4A ZSWIM6 CSTB NCF4 CPS1 PPP2R5D SPG11 KDM5C AP4S1 CDKN1C SOX10 EDA UPF3B AKT1 TRAF7 POLR2A PTRH2 NDUFV1 TTN CPAMD8 PIGH GLE1 CACNA1E KLHL7 PURA SRPX2 NAA10 ST3GAL3 COL13A1 HNRNPH2 ELAC2 ASH1L CREBBP AHI1 PITX3 TRRAP RFT1 ALG11 MYH3 MATN3 NBAS ASXL1 HDAC4 WT1 PARN RPS19 TRPS1 ATP1A2 AP4M1 C12orf57 ERCC6 RYR1 SHANK2 NRXN1 SYNGAP1 SATB2 GABRB2 TRMT10A SMC1A ALS2 NSD1 POC1A ATP6V1B2 NEDD4L CLPB CUL4B TAB2 PAK3 IARS1 KIFBP CHD3 BLM NEB BRWD3 JAG1 SLC25A19 RAB11B TRIO KMT2D POMT2 KANSL1 GLUD1 CACNA1A BICD2 HNRNPK OFD1 SLC6A8 MCOLN1 PRUNE1 LRIT3 POU3F3 CDH15 RIT1 TFAP2A FOXP1 PNPT1 HPRT1 TGFBR1 PIGV CDK8 PRR12 WDFY3 SLC1A2 PYCR1 DLG4 SETD1B MAFB SETD1A CDK5RAP2 FUCA1 DNMT3A SMARCB1 ANKH TGFB2 PIK3R1 KRAS GNPTAB TBC1D2B CAMK2A GJA1 CDC42BPB DVL3 RAD21 FLAD1 SPOP PYGL HCFC1 TRIP12 CLP1 LARP7 SIX1 SAMD9 BHLHA9 ZIC2 TFE3 ACTG1 PNKP SNAP29 AP4B1 CYP27B1 GNAI1 DVL1 AASS FMR1 CNOT1 GRIN2A SMAD3 SNRPB PAX6 TCOF1 SAMHD1 ARID1A EYA1 TNFRSF13B MAP2K1 CDH2 LZTR1 GLDN HSPG2 AARS1 EEF1A2 PIBF1 ZFHX4 RYR2 SET TSPEAR UBTF FBXO11 CHRNG HNF4A FOLR1 MFN2 CHRNA4 LRP5 POMT1 NOG FRMD7 MAPK8IP3 MAN2B1 TP63 CBL CLTC DHCR7 H4C3 CHD4 GTF2H5 HSD17B4 AGO1 RARS2 TREX1 LONP1 FGFR1 MPZ SMAD4 SLC6A1 POLR3B CWF19L1 EBF3 GLI2 COG4 STRC POLG KDM6B BMP4 LMNA HNF1B ZNF292 ARMC9 SMARCA4 GNB1 GDI1 BMP2 NKX2-1 PAX8 AP4E1 KIDINS220 SLC26A2 POLD1 EXT1 SLC2A1 SALL1 ASXL3 USH2A SMARCC2 COL9A1 PIGA CERT1 MYO15A HECW2 STN1 EZH2 COL25A1 MID1 GABRA1 KMT5B KCNK3 ZBTB20 RBM10 WWOX TEK DDX59 TPM2 NAA15 CSNK2B RAB3GAP1 ATP6V0A1 MAF CHRNB2 TBX4 GLI3 POLA1 GABBR2 COL18A1 PIGT AHDC1 SCN4A TECTA NSD2 PRKD1 SETD2 PAX3 COL1A2 CAMK2B PIGL ZIC3 IGF1R ROBO4 PCDH12 TBCK PEX11B PMPCB BCOR RAC1 SOX9 VPS13B MOGS ACSL4 BRSK2 ROBO3 SOX5 VAMP2 ZNF148 OTOF NFE2L2 KAT6A SIAH1 TGFB3 BCAP31 MKKS CRYBA1 PRKAR1A GRIA2 HPD IFT172 IGHMBP2 PBX1 SNAP25 RTTN HPGD ATM ASPH CCND2 THOC6 KAT6B WDR26 PPP2R1A DEAF1 CTNND2 SYNE4 SYT1 RHOBTB2 ERF CDKL5 RTEL1 ADAR EXT2 TUBA1A HK1 FOXC2 PPP1R12A PTCHD1 EP300 RUNX2 AR COG1 MSL3 SPECC1L PHF21A AMER1 SUZ12 TRIOBP SHANK3 ATAD3A MED13L MYL2 MICU1 BBS1 SCN2A ERCC5 NALCN ABL1 SCN1A HUWE1 USP7 BRF1 GABRB3 MTOR CNTNAP1 KMT2C SDHA CNTNAP2 DEPDC5 DOCK6 MYO18B ACTB RASA1 OTC SCYL1 SMCHD1 GMPPA MAGED2 FTSJ1 STIL DKC1 SOS1 ALG3 FGD1 TAOK1 SMARCE1 TBL1XR1 BCS1L SKIC3 MN1 TRAPPC11 CDH1 KIF11 ATP13A2 CAMTA1 CNKSR2 PHF8 BCL11B SH3PXD2B DNAAF19 JAK3 DSP GFAP FANCA DLG3 STAR LIG4 AMPD2 SLC4A1 EXOSC9 MORC2 SHOC2 PPP1CB OTX2

Column: 41598_2025_5117_MOESM7_ESM.xlsx-Supplementary_Table_2-Unnamed_4
Genes (11): FOXP1 FGFR2 L1CAM ANKS6 NUBPL FGFR3 ZEB2 MMUT ZIC2 NF1 PPP2R1A

Column: 41598_2025_5117_MOESM7_ESM.xlsx-Supplementary_Table_2-Unnamed_5
Genes (5): BRAF PDCD10 MMUT UGT1A1 HSPG2

Column: 41598_2025_5117_MOESM7_ESM.xlsx-Supplementary_Table_2-Unnamed_6
Genes (5): ARSD SCN2A FOXP1 TSC2 NF1

Column: 41598_2025_5117_MOESM7_ESM.xlsx-Supplementary_Table_2-Unnamed_7
Genes (12): L1CAM ABCC6 PPP2R1A TSC2 TUBB2B UGT1A1 BRAF FOXP1 ZIC2 SCN2A ANKS6 TSC1

Column: 41598_2025_5117_MOESM7_ESM.xlsx-Supplementary_Table_2-Unnamed_8
Genes (39): FGFR3 TUBB2B FGFR2 COL1A1 CHD7 IVD L1CAM ACTG2 TSC2 SERPINF1 PEX1 COL2A1 CFTR PACS1 BRAF ABCC6 FOXP1 PROC ACADM MYO15A TP63 ZEB2 SOS2 PTPN11 FOXP3 HBB RBM8A MMUT GJB2 UGT1A1 NR3C2 NF1 MYRF P3H1 NUBPL GALNT3 BBS1 ZIC2 FLG

Column: 41598_2025_5117_MOESM7_ESM.xlsx-Supplementary_Table_2-Unnamed_9
Genes (32): ACADM FOXP1 TP63 FLG MMUT PACS1 ZIC2 NR3C2 FGFR2 ABCC6 L1CAM PEX1 HBB TSC2 PROC RBM8A TUBB2B UGT1A1 FGFR3 COL2A1 FOXP3 MYRF BBS1 BRAF CFTR COL1A1 NUBPL NF1 ZEB2 SCN2A BCKDHB MCCC1

Column: 41598_2025_5117_MOESM7_ESM.xlsx-Supplementary_Table_2-Unnamed_11
Genes (64): EDA PAPSS2 INPPL1 DNAJC21 EOGT TBX3 NYX TJP2 CDT1 LRIT3 CDH1 HNF1B ANKRD26 BMP2 COMP TGFB3 GATA3 ASPH MYO18B MYL2 RSPH1 CUL7 MSX1 PYGL GLDN SLC26A2 ECEL1 DVL1 GJA8 DSP TBX4 STRC TYRP1 GDF5 GATA4 CLDN14 USB1 ANKH CHM EPCAM CHRNG MAGED2 CDH23 PHOX2B IFITM5 SYNE4 RUNX2 POLD1 CLCN5 BHLHA9 SH3PXD2B P4HB CRX NPHS1 CDKN1C COL25A1 SCARF2 TSPEAR NEK8 CHST3 PIK3R1 EDAR SKIC3 RPS19

Column: 41598_2025_5117_MOESM7_ESM.xlsx-Supplementary_Table_2-Unnamed_12
Genes (10): STAG2 KIF1A STS RAD21 IVD STAG1 ZIC2 POMGNT1 SIX3 SHH

Column: 41598_2025_5117_MOESM7_ESM.xlsx-Supplementary_Table_2-Unnamed_13
Genes (27): EHMT1 PTEN FOXP1 MAN1B1 FOXG1 NR2F1 POMGNT1 CACNA1A TUBB2B GATAD2B DDX3X KAT6B RELN ERF PACS1 MED13L ADGRG1 SNAP29 PIGA SCN1A DYNC1H1 SOX11 KIF11 KMT2A WDR62 MAST1 POMT2

Column: 41598_2025_5117_MOESM7_ESM.xlsx-Supplementary_Table_2-Unnamed_14
Genes (67): TUBB3 MED13L ACTB FOXG1 SOX11 KIDINS220 ARID1B KAT6B GPSM2 KCNQ2 ZBTB20 SIX3 RAC1 MCOLN1 NFIA RAD21 GATAD2B STIL OPHN1 NR2F1 PYCR1 KMT2A TUBB MECP2 VPS13B WDR45 NSD1 KDM5B ARID1A SLC9A6 SAMHD1 CDK8 SMARCB1 NAA10 HACE1 ATN1 CCND2 ZEB2 OFD1 SLC25A19 CREBBP PPP2R1A FARS2 SON ZDHHC9 EBP KIF5C MED12 ZBTB18 DYRK1A CDK13 DDX3X PPP2R5D ACTG1 EHMT1 NONO RERE ARID2 CDH2 CERT1 TCF4 TUBB4A DYNC1H1 PHGDH ASXL1 L1CAM TUBA1A

Column: 41598_2025_5117_MOESM7_ESM.xlsx-Supplementary_Table_2-Unnamed_15
Genes (63): CAMTA1 HCCS FIG4 OPHN1 SON KMT2A MECP2 DYRK1A TCF4 EBP DACT1 WDR26 TMCO1 COL2A1 LIG4 MED13L FN1 CREBBP PPP2R5D KMT2C DHX30 POMT2 OFD1 NFIA FGFR3 CPLANE1 FGFR2 GLI2 ERF PTEN PDHA1 CCND2 HPGD ACTB WDFY3 KAT6B CHD3 GATAD2B PPP2R1A B4GALT7 NEDD4L ZMYND11 PIK3CA GRIN1 USP9X ADNP COASY DDX3X KIF11 NSD1 H1-4 SAMD9 ARID1B KDM6A FOXP1 SRD5A3 TUBB3 CHD2 BCL11A PPP1CB CHD4 PTCH1 KIAA0586

Column: 41598_2025_5117_MOESM7_ESM.xlsx-Supplementary_Table_2-Unnamed_16
Genes (8): PAX6 PHF21A FOXG1 GATAD2B FGFR2 DDX3X CBL PTCH1

Column: 41598_2025_5117_MOESM7_ESM.xlsx-Supplementary_Table_2-Unnamed_17
Genes (230): IRF2BPL HECW2 SRD5A3 CHD2 ASH1L EEF1A2 KMT2A PQBP1 ANKRD11 MMP21 HUWE1 MYT1L GRIN2A AHDC1 RAD21 MAN2B1 POGZ GRIA2 SCN2A PCDH12 GLUD1 QRICH1 COL2A1 CAMTA1 WAC SYNGAP1 CNKSR2 MTM1 LINS1 SBDS ALDH1A3 KDM5C PUF60 ASXL3 PPP2R5D TRIP12 CHD3 PHF8 UBE2A MYO7A ASXL2 UPF3B DNMT3A B4GALT7 ZFHX4 NRXN1 WDR37 KMT2C DDX3X NF1 TBL1XR1 TYR SCN1A BRIP1 EBF3 CTCF SETD5 KCNQ3 FGFR3 CASK GJB2 VPS13B MTOR PTPN11 SMC1A WDFY3 DLG4 FRMPD4 NFIX BCL11A PPP2R1A SMARCA2 RPL11 SYP FGF12 FOXP1 WDR45 CTNND1 MID1 PTEN WDR26 EZH2 PAX3 ELN MEF2C YWHAG STXBP1 PIGN TNFRSF13B EFTUD2 MICU1 SLC17A5 ZMIZ1 CSNK2A1 KDM6A SMAD3 NSD2 ADNP GRIN1 MAOA STX1B MECP2 CDK13 TCF4 ZMYM2 KCNB1 PAX6 SAMD9 SZT2 EHMT1 DNAH5 PHIP TCF12 SHANK2 WFS1 ACAN EXT2 STS GNAI1 CHD7 NAA15 ERCC6 RPS6KA3 SLC6A8 MTRR KRAS CREBBP SATB2 HNRNPK KAT6A MAP2K1 YY1 LARP7 DHX30 GNB1 MBD5 FBXO11 ZBTB18 KIF1A RHOBTB2 ADAR TCF20 MED13L SETD2 TRRAP ARID1B ARSD SLC6A1 CNOT1 RIT1 COL4A2 ARHGEF9 IQSEC2 H1-4 MN1 AFF2 IGHMBP2 ZC4H2 TBR1 PITX3 CIC SIX1 AUTS2 KMT5B KDM6B ACSL4 KIAA0586 RYR2 DYRK1A LRP5 SHANK1 ARMC9 TRIO OBSL1 PAK1 SMARCC2 BBS1 SOX6 RAI1 BRWD3 MAP2K2 UBE3A NOTCH1 PIK3CA ATP1A3 NSD1 ASXL1 FOXC2 CNOT3 GAMT NBAS IDUA TMEM67 NALCN EP300 BPTF SMARCB1 TLK2 SET SRCAP ERF COG4 NAA10 SYN1 PCDH19 SON CACNA1A COL9A3 RERE NEXMIF CRB1 CERT1 OPHN1 DNM1 SMAD4 SOX11 DEAF1 TSC2 CDH15 SOX5 DYNC1H1 ATP6V1B2 GNAO1 TINF2 SHANK3 CHD8 EIF3F HNRNPU GATAD2B SETBP1

Column: 41598_2025_5117_MOESM7_ESM.xlsx-Supplementary_Table_2-Unnamed_18
Genes (318): ATP6V1B2 PAK1 NOG COASY RHOBTB2 HNRNPU MED13L KCNB1 NOTCH2 RELN VPS13B CHD3 HDAC8 CTNNB1 ASH1L DNM1 U2AF2 ABCC9 GLUD1 CIC MED13 NONO TBL1XR1 HSD17B4 CERT1 FN1 PRMT7 ITPR1 ATP6V1A SCN1A IGHMBP2 NALCN THOC6 LRP2 CSNK2B TBR1 GCDH PHF21A SNAP25 SYNGAP1 ST3GAL5 TSC2 DYRK1A FAT4 GABRB2 DOCK6 FGF12 PHACTR1 TTI2 GATAD2B NACC1 SLC9A6 PCDH12 WAC UBE3A MBD5 PACS1 YWHAG PIGA CENPF COL4A3 GAMT DHX30 BCS1L AHDC1 HCCS ATRX PIEZO2 ARHGEF9 PACS2 PIGV KDM5C AUTS2 NGLY1 HSPG2 WDFY3 TLK2 RPS6KA3 ATP1A3 TMX2 CLCN4 ALG13 KAT6B KCNA2 NKX2-1 CSTB CNTNAP2 TAOK1 FBXO11 NOTCH1 EHMT1 CUX2 SLC2A1 GLE1 EP300 PRUNE1 CUL4B ERF HUWE1 CDK13 MC4R RARS2 CSNK2A1 CNKSR2 SLC16A2 DEAF1 KCNQ1 STX1B PUF60 PDGFRB NFIA KMT5B GRIN1 NSD1 SATB1 PCDH19 CNOT3 SMS SCN8A PAX6 SRCAP TAF1 PIGN AP4B1 DDX3X AASS TCF20 KAT6A CCND2 RAB11B SLC6A8 TUBB TCF4 PIGH GABRA1 OPA1 PHGDH KCND3 CAMK2B EEF1A2 CAMTA1 B4GALT7 KCNH1 ALG11 COL2A1 KANSL1 MCOLN1 BRF1 KCNT1 PYCR1 FANCC SATB2 DNMT3A MEF2C SZT2 POLR2A MAP3K7 ANKRD11 SETD5 HRAS CEP290 SETD2 QARS1 PDHA1 ARID1B KMT2A DLG4 LARP7 NRROS WDR62 PLCB1 RERE STAR HECW2 POMT2 CHD7 XYLT1 ASXL3 AFG2A KCTD7 PTEN FOXG1 LMNA DCX SYT1 GABRB3 ZEB2 GABRG2 MYCN IQSEC2 CLPB CAMK2A COG1 HK1 WWOX HACE1 USP9X PGAP3 SLC13A5 SETD1B STS NEXMIF CACNA1E SCN3A SLC25A19 AFF3 OPHN1 FGFR3 NRXN1 AP4S1 NAA15 STXBP1 GNAO1 BRPF1 WDR26 PURA SMPD4 NF1 PPP2R1A PHF6 GRIN2B KCNQ3 CLN8 NIPBL CACNA1A UNC80 SDHA EXOSC3 QRICH1 OTOGL CHD2 WDR45 PIGL CNPY3 COL4A2 KIF5C ROBO3 SHANK3 CACNA1G BRWD3 SOX11 NR2F1 FREM1 KIF11 ARID1A CDKL5 SMARCB1 EFTUD2 ATP1A2 ARID2 ADGRG1 MATN3 RAC1 MAEA SON COL4A1 FOLR1 FOXP2 TRIO TUBA1A ZMYM2 ASXL1 TUBG1 CASK SLC35A2 KCTD1 ATP6V0A1 DYNC1H1 SIX3 ZBTB20 CDK8 IVD ACTB SYNE1 C12orf57 STAG1 KIF1A OFD1 GPR179 PNKP HCN1 OBSL1 NFIX NSUN2 SLC1A2 EIF3F SMC1A TRRAP SLC6A5 MAP2K1 SCN2A SLC6A1 MFN2 ALG3 ADNP MSL2 POU3F3 GNAI1 HNRNPH2 CYFIP2 BLM GNB1 PPP2R5D GRIN2A CTSK PIGT TBCK TSHR FRMD7 UBA5 SMARCA2 MECP2 KIAA0586 SPTAN1 TNFRSF13B KCNQ2 AKT3 GNB2

Column: 41598_2025_5117_MOESM7_ESM.xlsx-Supplementary_Table_2-Unnamed_19
Genes (621): RARS2 GPC3 FLG RRAS2 PAK3 MYCN GNB1 CDK8 SHH TMEM63A GRIN1 LZTR1 TINF2 ASXL2 SOX2 TEK TPM2 FBP1 PPP1R12A HNRNPK ST3GAL3 STAR COL9A2 AR GATAD2B UBE3A TAF1 PTEN IGF1R RPS6KA3 POGZ KDM5B SLC17A5 SHANK3 GORAB PIK3CA NAA15 PLA2G6 HECW2 ASXL1 PIBF1 OGT FGFR3 ZSWIM6 PIGA NEB POMT1 COL11A2 MYO7A PIGO MYH3 TFAP2B BCL11B NF1 SLC16A2 SATB1 ATN1 DDX3X ACAN NRXN2 GFM1 CNPY3 PHF21A ADSL RPL11 TUBB3 SETD5 PIEZO2 FOXC2 CRYBA1 TET3 SPOP CDC42BPB KMT2E SKI GNAS NCF4 BBS1 SACS UPF3B FOXP1 SDHA BICD2 ZEB2 PDGFRB TCF4 ACTL6B SMARCA5 PLCB1 ABCC9 SRD5A3 GABBR2 SMARCC2 COL18A1 ZBTB18 VLDLR PACS2 AHDC1 AKT1 SAMHD1 IRF2BPL COASY SCO2 CAMTA1 TANGO2 KIF1A KCNC1 DMD FGF12 MYO15A PRKAR1A CHD8 CASK TRPM3 SLC22A5 SON TRIOBP HDAC8 AGO1 TBR1 CHRNB2 CNKSR2 MAGEL2 CACNA1G CYFIP2 PQBP1 CSNK2A1 NSD2 SATB2 POLR3B FH SRPX2 SIX1 SOS1 PTCHD1 PIGV SMAD4 PIGT FLNA KCTD1 GMPPA EXT1 SCN2A PTPN11 GRIN2A MID1 SMARCA4 TCOF1 CUL4B SET CLTC LINS1 CENPF SLC6A1 SOX11 KAT6A SYNGAP1 EYA1 RAF1 STX1B NLGN3 DLL4 ECHS1 PHGDH GRIA3 LMNA CTCF ADAR IARS1 ZNF292 PLP1 EP300 GPR179 PBX1 WWOX NIPBL PGM1 DEAF1 SHANK1 PDHA1 ATP6V1A CLCN4 UBA5 PIGL TBCK BRD4 HRAS EBF3 WDR62 ZMIZ1 SNAP29 B4GALT7 IQSEC2 FGD1 RAD21 MED12 DDX59 PPP2R5D POMGNT1 U2AF2 AP4S1 BRPF1 MSL3 NFIA UBTF HNRNPU IFIH1 WDR26 GRIN2D MED13L KMT2A SLC13A5 GAN MAP2K2 SNAP25 NFIX ERCC6 MICU1 VAMP2 ADNP GJB2 USH2A SMARCB1 NTRK2 ATP6V0A1 HK1 EIF3F RASA1 MEIS2 ERF LARP7 BCS1L MAP3K7 ROBO3 OBSL1 ANKRD11 CHD7 CUX2 SPECC1L YY1 CYP1B1 DHX30 COL9A3 OCRL RELN BCOR SLC1A2 TFE3 EBP USP7 BRWD3 TUBB2B RORA PDE4D KDM6A SCN4A POLR2A CLP1 MAN1B1 TELO2 STN1 KANSL1 FBN1 PCGF2 RERE DCX ARHGEF9 SETD2 ZMYM2 NGLY1 BPTF SLC25A19 DYRK1A RTTN KMT5B PPP2R1A COL1A2 ACTG1 SMPD4 YWHAG ATP1A3 MYT1L NRXN1 GK ATRX ALG3 ALG13 MED13 SAMD9 GDI1 FOXG1 HNF4A DPF2 GLI3 TBL1XR1 PCDH19 GABRB3 WDR37 AIPL1 SLC6A8 PIGN COL4A1 DSPP SIAH1 KCNB1 SYN1 COL1A1 SOX6 ZC4H2 HSPG2 PRR12 EXOSC9 EFTUD2 NKX2-1 BRF1 ZIC3 FMR1 PAX3 SLC6A5 NAA10 ZMYND11 GTPBP2 BRAT1 CHAMP1 CSTB MAP2K1 KMT2C ADGRG1 AP4E1 COL2A1 KIDINS220 NDUFB11 CWF19L1 KCND3 PRUNE1 GABRA1 BCL11A PHIP CACNA1E MAN2B1 FBN2 MAPK8IP3 DNMT3A POLR1C CFAP410 KIF11 ATM COL4A3 MECP2 MFN2 SALL1 HYDIN TSC2 HPRT1 VPS13B MEF2C RTEL1 NSUN2 SMS SLC35A2 CTNND2 SIX3 KCNK3 NFIB RAI1 THOC6 PGAP3 COG1 SIN3A STAG1 TECTA MCOLN1 HUWE1 RFT1 WDR11 OPHN1 MAST1 NEXMIF CDH2 NALCN PYCR1 NACC1 SOX4 KDM5C TMEM67 MBD5 RMND1 FOXL2 SOX5 CACNA1A C12orf57 CTNNB1 TNFRSF13B ZDHHC9 MCPH1 QRICH1 FREM2 ATAD3A BRAF KMT2B CDK13 BBS10 SMARCE1 KCNT1 JAK3 SCYL1 AKT3 GLMN DNAH5 TLK2 ALDH1A3 STXBP1 ASPM KLHL7 DVL3 STAG2 GRIN2B OTOF TREX1 ASXL3 TCF20 AASS CHD3 AFG2A PRMT7 DOCK6 KPTN RARB MTRR PTRH2 RAC1 IFT80 TCF12 DHCR7 KMT2D POC1A IDUA ZBTB20 SMARCA2 TRIO IFT172 GNAO1 MATN3 SETD1B NEDD4L CNOT1 BRSK2 SDCCAG8 OCLN RHOBTB2 EEF1A2 SZT2 CSNK2B ABL1 GRIA2 ACSL4 SMC3 KCNH1 TRAPPC9 H1-4 KIAA0586 NONO KCNQ3 HACE1 BBS2 SRCAP GTF2H5 RPE65 SYNE1 GNAI1 ITPR1 SETD1A MTOR TAB2 DEPDC5 EHMT1 CTNND1 TRAF7 EXOSC3 ARID2 AUTS2 PAK1 PUF60 FOXP2 TAOK1 PTCH1 H4C3 SLX4 TUBB4A HDAC4 TUSC3 CNTNAP2 GFAP HCN1 TUBG1 NBAS MOGS TUBB KLHL15 KDM6B UBE2A WAC CBL CNOT3 CNTNAP1 POU3F3 MAF TRIP12 DNM1 CAMK2B AP4B1 COL9A1 GAMT TGFBR1 POLG GABRB2 MN1 TSHR HNRNPH2 TTC5 HIVEP2 WT1 HCFC1 CEP290 CDKL5 ADCY5 CCDC8 FOXC1 NDUFV1 GNPTAB DNAAF19 SLC9A6 UNC80 TGFB2 TRRAP CERT1 NR2F2 DYNC1H1 COL6A3 FAT4 SLC4A1 ROBO4 CPAMD8 CPLANE1 BBS7 ACTB WDFY3 KRAS ARID1A AMPD2 RBM10 CCND2 NSD1 RAB11B TMCO1 SPTAN1 ELAC2 MSL2 TBC1D2B PAX2 ST3GAL5 NOTCH1 GNB2 FREM1 HCCS CREBBP FN1 DHDDS PPP1CB GABRG2 ALMS1 OFD1 COL4A2 ABCC6 CHD2 RIT1 EZH2 NR2F1 SCN1A SLC2A1 PACS1 SPRED1 PAX6 ASH1L TUBA1A PHF6 FOLR1 KIF5C KAT6B PHACTR1 SOX10 SMC1A SETBP1 POLR1A SYT1 KIF2A RALA PNPT1 THRA USP9X PPM1D FIG4 WDR45 DLG4 PURA SCN8A PHF8 IGHMBP2 FRMPD4 MORC2 OTX2 FGFR2 COL3A1 ARID1B ZNF462 FBXO11 TRPS1 CHD4 ALG11 FARS2 KCNQ2

Column: 41598_2025_5117_MOESM7_ESM.xlsx-Supplementary_Table_2-Unnamed_20
Genes (699): ADAR GABBR2 SLC25A26 SRD5A3 USP9X SOX6 TFAP2B PNKP CLTC TSHR ROBO3 SETD1A FGD1 CACNA1E KCNC1 CPAMD8 CREBBP BRAF HK1 BCL11B SLC6A1 CDC42BPB ATAD3A NTRK2 CTCF SOX10 CHD2 GNAS RBM10 PUF60 VAMP2 PAX8 FN1 PPP1CB PITX3 SOX4 PIBF1 ERF COL2A1 DNAH5 H1-4 COL9A1 TGFBR1 C12orf57 SIAH1 NRAS NKX2-1 TUBB3 FIG4 SETD1B CNKSR2 TCOF1 COL4A1 KLHL7 PDGFRB EXT1 SMC1A TTN MAP2K1 ST3GAL5 TRPS1 AIMP1 SUZ12 OTOGL EXOSC9 FYCO1 NFIX KPTN FGF12 NFIB DHCR7 STAG1 CNPY3 MAOA CHAMP1 RPGRIP1L BCL11A SLC2A1 HCFC1 KMT2A B4GALT7 EBF3 ZNF292 NALCN TCF20 FLNA MSL3 FBXO11 SCN2A DDX3X EXOSC3 RHOBTB2 BLM FBN1 COL11A2 RTEL1 SOS1 SDCCAG8 CHRNB2 MYCN MC4R AHDC1 COL1A2 BCAP31 JAK3 DMD PTEN RORA CNTNAP2 AGO1 PLA2G6 WDR11 UBE3B RRAS2 ST3GAL3 MYO7A CHRNA4 AP4B1 CYFIP2 GLE1 ANKRD11 ZMYM2 HSPG2 KAT6B ARID1A ZDHHC9 SLC13A5 STAG2 TRRAP PIGT BBS10 BBS7 NBAS BRAT1 U2AF2 NONO FOXG1 SRCAP PHACTR1 PHIP GRIA2 ZMIZ1 SCO2 SHANK3 ELAC2 SMARCE1 ATP13A2 SDHA MED13 MATN3 RAB11A SF3B4 NOG HECW2 RAI1 CPS1 MAF SAMD9 SIN3A MAFB EP300 CACNA1G DYNC1H1 HCCS PAX6 DYRK1A HNRNPK TRIP12 KRAS CC2D2A GATM FMR1 EIF3F WDR45 FREM1 CDK13 IGF1R SLC9A6 POLA1 MID1 SETBP1 EZH2 EXT2 POLR1A MTO1 POU3F3 PHGDH NKAP FREM2 SLC4A1 TBCK HNRNPU ALDH1A3 WT1 TNFRSF13B NR2F1 FOLR1 PQBP1 RAF1 ZSWIM6 SMAD4 ATN1 SPG11 ADNP OBSL1 STXBP1 DNM1 KDM5C CCDC8 DLL4 USH2A ADSL ADGRG1 PPM1D SHOC2 CLCN4 COG1 DNAAF6 CAMK2B ACTG1 CDKL5 MAN2B1 H4C3 MYT1L SMS VPS13B CUL4B TSC2 SHANK1 SOX11 SMARCA4 YY1 FGFR2 FH PGAP3 DCX ZEB2 OCRL PYCR1 PAX3 CNTNAP1 LMBRD1 AKT1 IARS1 SMC3 NCF4 PRKAR1A SIX3 WWOX TBC1D2B COL9A3 DLG4 SYNGAP1 STX1B TET3 ZIC2 POLR3B GATAD2B PTPN11 CRYBA1 MSL2 SNAP25 PHF8 COL18A1 ALG11 RAB11B DEAF1 NAA15 AP4S1 GPR179 FANCA SMARCA2 RERE SLC16A2 NSD1 ASXL2 SOX5 NR2F2 HUWE1 SCN8A MRPS22 MAPK8IP3 COL1A1 UNC80 CASK SALL1 CENPF GLI3 NGLY1 PAX2 SPOP RPS6KA3 LRP2 CHD8 AFF3 MCOLN1 TUBB UBE2A PBX1 TINF2 SAMHD1 RARS2 TUBB2B ATM GTF2H5 PPP1R12A EFTUD2 KMT5B FLG GABRB3 WFS1 POLG KIAA0586 TUBA1A SZT2 COL4A3 FOXC1 TCF4 GLUD1 TUBB4A ERCC6 KCNQ2 CHD3 PSAT1 ASXL3 RAD21 BRD4 CIC CLN8 ZIC3 MEIS2 RTTN CACNA1A EEF1A2 MAGEL2 LARP7 NRXN2 COL9A2 PIGL LMNA PIGN AIPL1 PIGV GLMN EBP PAH AKT3 ZNF462 SETD2 SLC17A5 ARHGEF9 TREX1 CLN3 GDI1 PACS1 TMEM63A CTNND1 GPC3 EMC1 CSNK2A1 DNM1L THOC6 PARN CSTB GFM1 KMT2B GRID2 CTNND2 KCNK3 RPE65 AP4E1 TECTA OCLN BBS2 SMARCC2 ACSL4 CNOT3 ALMS1 KDM5B SATB2 NF1 TFE3 GNB1 TBR1 GTPBP2 MBD5 USP7 MEF2C KCTD1 PRMT7 MAP3K7 LONP1 IGHMBP2 NAGA OPA1 ASPM PNPT1 OTX2 IFIH1 SON SLC6A8 SIX1 KMT2E RPL11 CYP1B1 SCYL1 TELO2 GRIA3 SLC35A2 POMT1 HNF4A LINS1 POGZ DKC1 ROBO4 SCN1A PRR12 AMPD2 HPRT1 EHMT1 CEP290 PIGA UPF3B IDUA PURA DDX59 AR NRXN1 STIL BRWD3 EYA1 ABL1 KIF11 OGT TAB2 TRMT10A POLR2A MN1 TLK2 ABCC6 SRPX2 CBL CERT1 CDH2 SKI DOCK6 FOXL2 SMCHD1 SPRED1 GNAI1 TUBG1 IFT80 SMARCA5 WAC ACTB TAF1 COASY IFT140 PDHA1 RIT1 TMEM67 HACE1 CTNNB1 MTOR FOXP2 HCN1 PIK3CA FAT4 PRUNE1 SET MYO15A UBA5 NEB TRIO SMARCB1 ZC4H2 FLAD1 NDUFV1 PDE4D COL13A1 KCND3 LZTR1 TBL1XR1 FOXP1 PHF6 HDAC8 NAA10 TRPM3 ZBTB18 TPM2 ABCC9 PACS2 HRAS QRICH1 CACNA1D MED12 MAP2K2 CCND2 NFIA NEXMIF ARID1B ATP6V0A1 SLC6A5 IQSEC2 POMGNT1 PIEZO2 PAK3 GABRA1 RYR2 DARS1 IRF2BPL TCF12 UBTF ADCY5 KDM6A BRIP1 MYH3 GAMT CRYAA HDAC4 MFN2 OFD1 ASXL1 MAN1B1 KIF1A ZMYND11 GRIN1 GNAO1 GABRB2 MED13L TTC5 SYNE1 SCN4A PEX11B TRIOBP NLGN3 KIF5C LAMA1 SOX2 SHANK2 WDR37 ALG3 IVD RALA SMPD4 OPHN1 KMT2C MOGS RAB3GAP1 WDR62 FANCC PTCHD1 ZBTB20 CPLANE1 RELN WDFY3 KLHL15 CC2D1A CAMK2A TANGO2 GRIN2D NSD2 CAMTA1 DLG3 FTSJ1 KDM6B ARMC9 RFT1 SCN11A DSPP SNAP29 PLCB1 FOXC2 GJB2 UBE3A ITPR1 BCS1L CTDP1 PCGF2 ATRX DHDDS ATP6V1A COL11A1 MTRR MAST1 NSUN2 ACAN GRIN2A FRMPD4 SOX9 COL4A2 DNMT3A ECHS1 KANSL1 KIDINS220 COL3A1 AHI1 PRKD1 VLDLR SETD5 DHX30 SYP XRCC4 RMND1 HNRNPH2 GK MECP2 KAT6A HSD17B4 GABRG2 CLP1 TRAPPC9 AFG2A KCNH1 GNPTAB YWHAG SYT1 FARS2 POLR1C SCN3A PYCR2 HIVEP2 BBS1 CHD7 ACTL6B STAR TAOK1 ZNF148 ASH1L KCNQ3 THRA FBP1 BRPF1 SACS FBN2 POC1A PHF21A PLP1 KCNB1 KIF2A DPF2 CUX2 BRSK2 DVL3 BPTF KMT2D HYDIN ARID2 SLC25A19 AUTS2 PPP2R5D MICU1 NIPBL PCDH19 WDR26 NOTCH1 KCNT1 SYN1 PTRH2 TMCO1 TUSC3 ALG13 DDHD2 RAC1 PIGO ATP1A3 CDK8 SPTAN1 SLC22A5 DEPDC5 TRAF7 STN1 NOTCH2 RARB DNAAF19 TTI2 PTCH1 NACC1 SHH RASA1 HPGD SPECC1L GNB2 CFAP410 PPP2R1A FGFR3 COL6A3 SLC1A2 CSNK2B AASS GRIN2B SATB1 BRF1 NEDD4L SMAD3 MORC2 CHD4 PAK1 TGFB2

Column: 41598_2025_5117_MOESM7_ESM.xlsx-Supplementary_Table_4-Supplementary_Table_4_Speech_cognitive_delay_genesets
Genes (172): SNRPB TYRP1 SCARF2 SLX4 RUNX2 SYNE4 PHOX2B ELN TBX3 NANS MKKS COG4 CDK5RAP2 FANCD2 P4HB ALDH18A1 XYLT1 CLDN14 GLI2 GLDN OTC MYO18B ZFHX4 PMPCB ATP1A2 LRP5 HPD CDH23 IFT172 STS TSPEAR NKX6-2 ARX CDT1 CDH15 DNAJC21 IFITM5 BBS12 TYR NDUFB11 ALS2 SMARCD1 INF2 HNF1B KCNA2 BMP2 GATA4 DSP GJA8 SLC26A2 TJP2 FRAS1 CWF19L1 CDH1 RYR1 PYGL GFAP TSC1 TEK GDF5 USB1 INPPL1 TFAP2A ACTG2 ATP1A1 RSPH1 NFE2L2 NRROS SKIC3 KCNQ1 AP4M1 CDKN1C MCPH1 QARS1 BCOR SH3PXD2B RPS19 MYH7 MSX1 CLPB AFF2 BICD2 MAEA FUCA1 SBDS PDCD10 COL6A1 NEK8 CNOT1 TMX2 ARCN1 POMT2 LRIT3 BHLHA9 GPSM2 PIK3R1 EDAR COMP NYX FLNB FAM111A CTSK CHM STRC MPZ TGFB3 ANKRD26 PORCN ALPK3 POLD1 FGFR1 CACNA1C PIGH KIFBP GALNT3 MYL2 SERPINF1 EOGT CRB1 CYP2U1 COL25A1 CLCN5 GALC ASPH MTM1 PAPSS2 BMP4 DACT1 CYP27B1 AMER1 MAGED2 TRAPPC11 SOS2 OTOF ACO2 ANKH GATA3 JAG1 ANKS6 NPHP1 ERCC5 MMP21 GMPPA KLHL40 P3H1 AARS1 KCTD7 GCDH FRMD7 PCDH12 GORAB TBX4 RET CUL7 SLC52A2 LIG4 FAM20C GJA1 EPCAM CTBP1 ECEL1 PGM1 ATP6V1B2 NPHS1 SLC25A1 CHST3 CHRNG GAN DVL1 EDA RECQL4 CRX

Column: 41598_2025_5117_MOESM7_ESM.xlsx-Supplementary_Table_4-Unnamed_1
Genes (649): PTCHD1 MN1 PARN BCL11B TINF2 AASS TFE3 PHF6 MOGS PEX11B RASA1 LMBRD1 TAOK1 RELN TCF12 RIT1 CLN3 CTCF KMT2B EYA1 GNPTAB PLA2G6 YY1 ARID1A CRYBA1 NFIB GRID2 HNRNPH2 RAB3GAP1 SMPD4 BRSK2 ADGRG1 CLTC FANCC ASXL1 AIMP1 PAK3 ACSL4 PIGO GTF2H5 SRCAP TSHR SLC6A1 SOX11 SYNE1 RAC1 PACS2 PHGDH MAN2B1 ALG3 NACC1 PRR12 PDHA1 FGFR2 NCF4 VLDLR PRKAR1A CNTNAP2 UGT1A1 RAF1 SPOP HYDIN MSL3 POLA1 GPC3 POLG PIGT GJB2 CYFIP2 ASXL2 RTTN CHAMP1 HNRNPU PIEZO2 NUBPL ZEB2 OGT LMNA NSUN2 COL9A1 OPHN1 KDM6B NLGN3 SIAH1 CHRNA4 SDHA KDM6A SIN3A LINS1 CFTR MAFB TPM2 KANSL1 IVD NSD2 TELO2 HNF4A SNAP29 PPP1CB OCRL C12orf57 RALA FREM2 SMC1A CAMTA1 STN1 FLAD1 OTOGL CCDC8 SOX4 PRKD1 THOC6 OBSL1 PPP1R12A TANGO2 RAB11A SALL1 USP7 SPG11 AP4B1 PRMT7 WDR45 ARMC9 PQBP1 JAK3 FAT4 ATM MC4R DLG4 TRIOBP CHD7 NOG B4GALT7 GFM1 WDR11 ABCC6 AR SIX1 DNM1 DNAH5 SLC6A8 VAMP2 MAGEL2 PHIP PURA OFD1 IGF1R TUBG1 FBN1 RAI1 COG1 COL2A1 RPGRIP1L CYP1B1 SETBP1 PIGV DVL3 GNAS VPS13B GTPBP2 EMC1 EEF1A2 OCLN PSAT1 ANKRD11 TGFB2 TRIP12 SOX2 COL9A2 FOLR1 MFN2 SHANK1 DYRK1A MAN1B1 IDUA CFAP410 MCCC1 CLP1 CASK DHCR7 NOTCH2 HK1 IFIH1 MICU1 RARS2 SHOC2 SOS1 CIC SOX6 SAMD9 KCND3 HPRT1 HCN1 EFTUD2 NF1 NRXN2 KIF1A HSD17B4 COL11A1 MCOLN1 SMARCC2 ALMS1 DDX59 BRIP1 RPE65 ERCC6 SMARCA4 COL4A1 RERE PIGA MYCN UPF3B EXT2 FARS2 PYCR1 TET3 STAG1 GATM ZMYM2 BRWD3 ABCC9 GABRA1 UBTF GK ZMYND11 CHRNB2 NGLY1 CNTNAP1 LAMA1 COL18A1 IFT80 SOX9 HCCS ASH1L BCS1L IARS1 SHANK3 CPAMD8 NAGA TP63 ECHS1 DSPP CTNND1 GPR179 EXOSC9 DYNC1H1 DLL4 TBR1 KMT2A USH2A PHF21A ATP6V0A1 TRAPPC9 TTC5 ATN1 L1CAM WDR37 NR2F1 KIDINS220 ALG13 TREX1 COL9A3 NKX2-1 WDFY3 ARHGEF9 FANCA RORA LARP7 TUBB3 FLG NRXN1 ACTL6B CTNNB1 SLC6A5 CNOT3 KLHL7 ROBO4 KLHL15 GNB2 FBP1 TRRAP COASY COL4A3 FBN2 DNMT3A SMAD3 HACE1 MED12 ATP6V1A GLI3 LONP1 FMR1 XRCC4 PPM1D MORC2 ERF ZC4H2 NBAS COL1A1 UNC80 KMT2C CACNA1D TBL1XR1 SLC16A2 CHD4 RFT1 PPP2R5D MAPK8IP3 SLC13A5 PIGN SON EHMT1 TAB2 H4C3 SLC35A2 KPTN TCF4 PLP1 PIBF1 SLC4A1 UBE3A SETD2 FYCO1 NALCN CSNK2B BRAT1 NAA15 PAX2 ST3GAL3 EZH2 GABRG2 SLC1A2 CEP290 DNM1L SOX10 SPECC1L DEPDC5 SMARCA2 DDHD2 PTPN11 ZBTB20 GATAD2B KCNH1 GNAI1 KDM5B PITX3 PHF8 IGHMBP2 MTO1 KCNT1 AHI1 MAP2K1 FLNA UBE3B CNPY3 TRAF7 CHD2 BRAF POMT1 CC2D2A RBM10 ATRX PIGL TRIO MTRR RBM8A PIK3CA ADSL CERT1 MSL2 RAB11B NEXMIF NAA10 NIPBL WFS1 ATP1A3 ROBO3 PGAP3 HCFC1 TCF20 SYN1 AIPL1 TRPS1 STAR POC1A ZIC2 POGZ PCDH19 CENPF COL6A3 TTN ATP13A2 GRIN1 FGD1 UBE2A GNB1 PRUNE1 ZSWIM6 RAD21 EXT1 BRPF1 GRIN2D AHDC1 U2AF2 POLR2A THRA CDK8 TTI2 CLCN4 SLC22A5 ALG11 EBP ACAN CPS1 ZDHHC9 TGFBR1 BRD4 POLR1A BBS2 NDUFV1 PTRH2 PPP2R1A DNAAF19 MRPS22 KDM5C POLR1C ZNF148 MTOR ADAR SIX3 SLC25A19 FGFR3 SACS KCNC1 TMCO1 STX1B RHOBTB2 DKC1 BCKDHB TLK2 NOTCH1 SYNGAP1 PAH COL13A1 DOCK6 CLN8 ZNF292 POU3F3 MYO7A FIG4 HDAC4 KIF11 DEAF1 AGO1 MAP2K2 TFAP2B SNAP25 IFT140 SLC17A5 COL3A1 RPS6KA3 BRF1 USP9X ARID2 GLE1 MED13L POMGNT1 PYCR2 PAX6 ARID1B KAT6A MAOA CDK13 RMND1 TRMT10A KIF2A BCAP31 MMUT COL11A2 TMEM63A DHDDS LRP2 BLM MID1 ZIC3 MBD5 MYO15A WDR26 CTNND2 PACS1 TSC2 SZT2 ATAD3A AKT1 LZTR1 NEB TECTA PNPT1 DHX30 SMAD4 SCN4A UBA5 TMEM67 IRF2BPL FTSJ1 SAMHD1 FOXP3 HPGD NFIA NKAP STIL TUBB4A CCND2 MAP3K7 KRAS ASPM CRYAA DNAAF6 SHH EIF3F SMCHD1 H1-4 HNRNPK BBS10 RARB MECP2 FH SLC9A6 KCNK3 WT1 PEX1 SPRED1 EP300 AFG2A WWOX BBS1 KAT6B EXOSC3 BBS7 DDX3X COL1A2 NRAS GNAO1 TAF1 NR2F2 HDAC8 GDI1 STAG2 MATN3 CREBBP CHD8 ADCY5 CDC42BPB SETD1B ZMIZ1 FN1 NTRK2 NR3C2 SMC3 TBCK WDR62 ACADM SKI GLMN HRAS PAX8 PDGFRB COL4A2 TNFRSF13B SLC2A1 CUL4B MED13 ALDH1A3 MYH3 WAC HSPG2 SCO2 CDH2 CPLANE1 HUWE1 GABRB2 SMARCB1 IQSEC2 KMT5B CBL SCYL1 SETD1A KMT2E SLC25A26 MAF FBXO11 POLR3B SCN1A SETD5 BPTF NSD1 GLUD1 KIAA0586 SF3B4 PNKP SCN11A SRPX2 ABL1 CSNK2A1 ADNP FOXC1 PCGF2 ST3GAL5 PTEN EBF3 SRD5A3 OTX2 DPF2 CC2D1A PUF60 DLG3 AP4E1 SDCCAG8 FREM1 PTCH1 QRICH1 AP4S1 KCTD1 SMARCA5 OPA1 FOXC2 TBC1D2B SATB1 PROC NONO SUZ12 DARS1 RTEL1 PLCB1 GAMT FOXL2 HBB ELAC2 AMPD2 MYRF PAX3 CACNA1G ZNF462 CTDP1 SMARCE1 KMT2D TCOF1 RRAS2 CSTB

Column: 41598_2025_5117_MOESM7_ESM.xlsx-Supplementary_Table_4-Unnamed_2
Genes (23): BCL11A GABBR2 RYR2 MAST1 SYP DMD FRMPD4 NEDD4L PDE4D PBX1 MEIS2 RPL11 HIVEP2 SET SOX5 GRIA2 ZBTB18 TUSC3 SHANK2 TRPM3 ACTG1 MYT1L GRIA3

Column: 41598_2025_5117_MOESM7_ESM.xlsx-Supplementary_Table_4-Unnamed_3
Genes (43): SCN3A FOXP1 FOXG1 FOXP2 CAMK2B CDKL5 STXBP1 CACNA1A AFF3 TUBB2B KCNB1 NFIX CUX2 CAMK2A SYT1 AUTS2 CNKSR2 AKT3 SCN8A DCX YWHAG SCN2A CACNA1E SATB2 KIF5C GRIN2A MEF2C SMS SPTAN1 ACTB TUBA1A KCNQ2 PAK1 ITPR1 TUBB FGF12 HECW2 ASXL3 GABRB3 CHD3 PHACTR1 KCNQ3 GRIN2B

Column: 41598_2025_5117_MOESM7_ESM.xlsx-Supplementary_Table_5-Unnamed_1
Genes (8): BAG6 MSH5 PRB3 WHR1 PPT2 C6orf47 CLIC1 GPANK1

Column: 41598_2025_5117_MOESM7_ESM.xlsx-Supplementary_Table_7-Supplementary_Table_7_Microglia-enriched_genesets
Genes (24): PACS1 GATAD2B FOXP2 CREBBP MAF RAB11A CDK13 ATM ARID1A ZMYM2 ATP6V0A1 TAB2 TRAPPC9 RAB3GAP1 SPRED1 ZNF148 FARS2 TGFBR1 NSD1 HDAC8 SDCCAG8 MED13L ZMYND11 SETD2

Column: 41598_2025_5117_MOESM7_ESM.xlsx-Supplementary_Table_7-Unnamed_1
Genes (25): NIPBL ZBTB20 CLTC PHIP TBL1XR1 KCNQ3 ZSWIM6 MED13 ARID1B TRIP12 VPS13B MEF2C STAG1 DYRK1A PHF21A SMCHD1 TCF12 RASA1 ZEB2 GNAS WWOX GNB1 KMT2C PTEN ANKRD11
